Source: Rummagene, which extracts columns of genes from supplementary tables. Genes are given as human symbols even where the study used another organism, and not in the table's order.

Genes (126): ACE, ADGRE1, ALDH1L1, ALOX5AP, ALPL, AMIGO2, ANKS1B, APOL2, ARG1, ARHGAP9, ARL11, ARSG, AS3MT, ATP2A3, BCAM, C1QA, C1QTNF4, CA4, CARD11, CCK, CCL15, CCL3, CD200, CD274, CD38, CD52, CD68, CD93, CHMP4C, CLEC6A, CNTFR, CNTNAP4, COL4A4, COL6A3, COXFA4L2, CRABP1, CSF1R, CSF2RB, CTSS, CYBB, CYP2E1, CYTH4, CYTIP, EIF4E3, ESR1, FAAH, FCER1G, FCGR3A, FGFR1, FNDC4, GLP1R, GPNMB, GPSM3, H2AC11, ICAM2, IFITM1, IGFBP6, IL16, IL1RN, IL2RG, INPP5D, INSL6, IRF8, ITGB2, ITGBL1, LAPTM5, LBH, LCP1, LILRB4, LPXN, LRRC17, LYZ, MAB21L4, MAMSTR, MARCHF1, MARCO, MCOLN2, MERTK, MMP12, MMP15, MS4A6A, MYO1F, NCF1, NCKAP1L, NLRC5, NLRP3, NOD1, NR1D1, NR2F6, NRROS, P2RY14, PALM3, PAX8, PDPN, PHACTR1, PHACTR2, PLD4, PLSCR4, PLXDC1, PLXNA4, PRKN, PTCRA, PTGIR, PTPRF, RAB38, RGL1, SCARF1, SETDB2, SHANK3, SIGLEC1, SIGLEC15, SLC15A3, SORBS2, SOX11, SPARCL1, TBXAS1, TENM3, TENM4, TF, TLR2, TMEM54, TMEM92, TNF, TSPAN32, TSPAN7, WAS
Column: Table3.xlsx-Annotation-Gene_Symbol

Paper: PMC12127207
